Paper: PMC9968710
Source: Rummagene, which extracts columns of genes from supplementary tables. Genes are given as human symbols even where the study used another organism, and not in the table's order.

Column: 41398_2023_2370_MOESM4_ESM.xlsx-Sheet1-Supplemental_Table_S5_DNA_methylation_correlation_between_brain_and_peripheral_tissues_in_CpGs_of_candidate_genes
Caption: Supplementary Table S5
Genes (8): SKA2, FKBP5, AHRR, NR3C1, OXT, SLC6A4, BDNF, CRH
